Source: Rummagene, which extracts columns of genes from supplementary tables. Genes are given as human symbols even where the study used another organism, and not in the table's order.

Genes (73): PGPEP1, RABEP1, RALYL, SEC16B, EHBP1, LRP1B, CLIP1, LMX1B, SLC39A8, BDNF, BCDIN3D, SCARB2, PRKD1, RMC1, PTBP2, STXBP6, FHIT, PRKN, OLFM4, ERBB4, TMEM18, FUBP1, RASA2, MAP2K5, MTIF3, TCF7L2, ATP2A1, ADCY3, FTO, NAV1, ELAVL4, GNAT2, HHIP, HNF4G, CADM2, GRID1, TFAP2B, GBE1, ILRUN, UBE2E3, GRP, RPTOR, RARB, AGBL4, NLRC3, NRXN3, GNPDA2, ZC3H4, HIF1AN, KCTD15, LINGO2, HSD17B12, CADM1, QPCTL, EPB41L4B, MC4R, NEGR1, TRIM66, HIP1, TLR4, KCNK3, CCDC171, FOXO3, POC5, ETV5, NT5C2, GPRC5B, DMXL2, TOMM40, MTCH2, SBK1, KAT8, FPGT-TNNI3K
Column: mmc1.docx-1-Nearest_gene

Paper: PMC5558147
